Paper: PMC10153126
Gene lists read by software from the paper's tables and supplementary files (Rummagene). Names were converted to human gene symbols, whatever the organism studied; row order is not kept.

Column: media-2.xlsx-NGS_Target_Sites-Gene
Caption: cells revealed that all the editors were inefficient at installing edits with sgRNA 502.G9 (**Supplementary Table 1**)
Genes (11): ARHGEF9, EMX1, FANCF, GAPDH, LSP1, MECP2, PCSK9, PDCD1, PGK1, SSH2, VEGFA
